Paper: PMC4871884
Source: Rummagene, which extracts columns of genes from supplementary tables. Genes are given as human symbols even where the study used another organism, and not in the table's order.

Column: fcell-04-00046.nxml--Plant_subunit
Caption: et al., 2007. In addition, TRAPPI functions as a GEF for the Rab GTPase Ypt**1**  TRAPPI, TRAPPII, and TRAPPIII subunits from yeast and human and their possible homologs in Arabidopsis thalianaBET5TRS20BET3TRS23TRS31TRS33–TRS120/VAN4TRS130/CLUBTRS85
Genes (7): TRAPPC1 TRAPPC2 TRAPPC3 TRAPPC4 TRAPPC5 TRAPPC6A TRAPPC8
